Paper: PMC3006369
Source: Rummagene, which extracts columns of genes from supplementary tables. Genes are given as human symbols even where the study used another organism, and not in the table's order.

Column: 1749-8104-5-32-S5.DOCX-0-Human_gene
Caption: identified in this work are scattered throughout the human genome (Figure 3; Additional file **5**)  Additional file 5Table S5. Chromosomal position of human homologs of all study genes  Click here for file
Genes (61): ALX4, ALYREF, ARX, CLIP1, CTNNB1, CUX1, CUX2, DSPP, EZH1, EZH2, FOXA1, FOXA3, FOXB1, FOXB2, FOXD2, FOXI2, FOXJ3, FOXL1, FOXQ1, H1-1, HEY2, HNF4A, HNF4G, IP6K1, IP6K2, IP6K3, IPMK, JUP, KAT6A, MED6, MED8, MIDEAS, MIER1, MYH10, MYH11, MYH8, NCOR1, NKX2-1, NKX2-3, NKX2-4, NKX2-5, NUCLEOLIN, PAX7, PHOX2A, PHOX2B, PITX1, PITX2, PITX3, PNN, POU6F2, RARG, RBFOX1, RCOR1, RPGRIP1, RXRB, SPTBN1, SUV39H1, TAF11, TFAP4, TRERF1, ZNF541

Column: 1749-8104-5-32.nxml--Human_gene
Caption: 17 had OMIM entries. Of these, only three were relevant to neurocognitive phenotypes (Table **4**)  Transcripts with brain expression were surveyed for evidence of gene association with neurocognitive disordersPAX7NCLCTNNB1PHOX2BPITX1EZH2IPMKNKX2-3PITX3FOXI2CUX2NKX2-1TFAP4A2BP1JUPEZH1HNF4AARX
Genes (18): ARX, CTNNB1, CUX2, EZH1, EZH2, FOXI2, HNF4A, IPMK, JUP, NKX2-1, NKX2-3, NUCLEOLIN, PAX7, PHOX2B, PITX1, PITX3, RBFOX1, TFAP4
